Paper: PMC11344041
Gene lists read by software from the paper's tables and supplementary files (Rummagene). Names were converted to human gene symbols, whatever the organism studied; row order is not kept.

Column: 41467_2024_51030_MOESM1_ESM.pdf-0-TFF2TFF1FABP1AGR2
Genes (88): A2M, ACAT2, ACKR1, ADAMTS1, ADIRF, AIF1, APOA1, APOC1, APOD, APOE, AQP1, C1QA, C1QB, C1QC, CAVIN2, CCL3, CCL4, CCL5, CD2, CD37, CD3D, CD3E, CD3G, CD74, CD79B, CDH5, CLDN5, CLPS, CTSS, CXCL14, CXCL2, CXCL3, CXCL8, DCN, DEFB1, EMP1, ETS1, FABP4, FAM107A, FCN1, FGL2, FXYD3, G0S2, GIMAP7, GNLY, GZMA, GZMK, IFI27, IGF2, IGFBP7, IGLL5, IL1B, IL32, IL7R, JCHAIN, KLRB1, KRT18, KRT8, LGALS2, LST1, LTB, LUM, LYZ, MNDA, MS4A1, MT2A, MZB1, NKG7, NRAS, PLA2G1B, PLAUR, PNLIP, PRSS1, S100A12, S100A8, S100A9, SFRP2, SOD2, SPARCL1, SPINK1, SPP1, TAGLN, TFF3, TSPAN8, TYROBP, VCAN, VWF, WDR74
